Gene lists read by software from the paper's tables and supplementary files (Rummagene). Names were converted to human gene symbols, whatever the organism studied; row order is not kept.

Genes (5): CD33 CD44 HMGB1 HSP90AA1 HSP90AB1
Column: 41420_2024_Article_1822.nxml-Table_4-Target_gene

Paper: PMC10810823
